Paper: PMC12741922
Gene lists read by software from the paper's tables and supplementary files (Rummagene). Names were converted to human gene symbols, whatever the organism studied; row order is not kept.

Column: CTM2-15-e70543-s002.docx-0-Gene_Name
Genes (25): ATM, ATR, ATRX, BRAF, BRCA1, BRCA2, CDH1, CDH11, CDK12, CHEK2, ERCC1, ERCC4, FANCA, FANCD2, KRAS, MLH1, MSH6, MTOR, MUTYH, NBN, PALB2, PIK3CA, RAD21, SMARCB1, TP53

Column: CTM2-15-e70543-s002.docx-2-Name
Genes (8): ATR, CDK2AP1, MIS18A, MORF4L2, PARG, PARP14, SMARCA5, TRIM33

Column: CTM2-15-e70543-s002.docx-4-Gene_Name
Genes (24): AFF4, ATM, ATR, ATXN7L3, BRCA1, BRD4, CDK2AP1, FBXL19, GLYR1, ING3, INTS12, KDM5A, MECOM, MIS18A, MORF4L2, PARG, PARP14, PRKAA1, SCMH1, SMARCA5, TADA3, TBL1XR1, TOX4, TRIM33
